Source: Rummagene, which extracts columns of genes from supplementary tables. Genes are given as human symbols even where the study used another organism, and not in the table's order.

Genes (37): AKAP17A, ANOS1, ARSD, ARSF, ARSH, ARSL, ASMT, CLDN34, CRLF2, CSF2RA, DDX3Y, DHRSX, EEF1A1, EIF1AY, GPR143, GSDMC, GYG2, HSFY1, IL3RA, KDM5D, LOC124900597, MBTPS2, NLGN4Y, PARVA, PNPLA4, PUDP, SLC25A6, SRY, STS, TSPY1, TSPY2, TSPY4, TXLNG, USP9Y, UTY, XG, ZFY
Column: ADVS-9999-e78422-s001.xlsx-22-Table_S22_Sequence_class_and_gene_distribution

Genes (35): AKAP17A, ANOS1, ARSD, ARSF, ARSH, ARSL, ASMTL, CRLF2, CSF2RA, DHRSX, GPR143, GTPBP6, GYG2, HINT1, IL3RA, MXRA5, NLGN4Y, P2RY8, PARVA, PLCXD1, PNPLA4, PPP2R3B, PRB1, PRB3, PRELID1, PUDP, SF3A2, SHOX, SHROOM2, SLC25A6, STS, TBL1X, XG, ZBED1, ZNF160
Column: ADVS-9999-e78422-s001.xlsx-23-Table_S23_Statistical_analysis_of_PAR_gene_copy_number

Genes (9): AMELY, DDX3Y, EIF1AY, KDM5D, NLGN4Y, SRY, USP9Y, UTY, ZFY
Column: ADVS-9999-e78422-s001.xlsx-24-Unnamed_1

Genes (5): BPY2, DAZ1, RBMY1A1, TSPY1, VCY
Column: ADVS-9999-e78422-s001.xlsx-25-Unnamed_1

Genes (36): AKAP17A, ANOS1, ARSD, ARSF, ARSH, ARSL, ASMTL, CLDN34, CRLF2, CSF2RA, DDX3Y, DHRSX, EEF1A1, EIF1AY, GPR143, GSDMC, GYG2, HSFY1, IL3RA, KDM5D, LOC124900597, MBTPS2, NLGN4Y, PARVA, PNPLA4, PUDP, SHROOM2, SLC25A6, SRY, STS, TSPY1, TXLNG, USP9Y, UTY, XG, ZFY
Column: ADVS-9999-e78422-s001.xlsx-26-Table_S26_Copy_number_and_tissue-specific_expression_of_Y-chromosome_genes

Genes (11): CLDN34, DDX3Y, EIF1AY, KDM5D, MBTPS2, RBMY1A1, SRY, TSPY2, TXLNG, UTY, ZFY
Column: ADVS-9999-e78422-s001.xlsx-27-Unnamed_1

Genes (13): CLDN34, DDX3X, EIF1AX, KDM5C, KDM6A, MBTPS2, OFD1, RBM4, SOX3, TSPYL2, TXLNG, USP9X, ZFX
Column: ADVS-9999-e78422-s001.xlsx-27-Unnamed_5

Paper: PMC13715679
